Paper: PMC7708171
Gene lists read by software from the paper's tables and supplementary files (Rummagene). Names were converted to human gene symbols, whatever the organism studied; row order is not kept.

Column: 13073_2020_806_MOESM3_ESM.xlsx-Table_S9-Unnamed_1; 13073_2020_806_MOESM3_ESM.xlsx-Table_S9-Unnamed_2
Caption: data from 2127 non-diabetic northern European IMI-DIRECT participants at high risk of developing T2D [**3**]  Additional file 3. Supplementary Tables. This file contains Tables. S1 – S14
Genes (34): ABCA13 AZU1 BPI CAMP CEACAM6 CEACAM8 CHIT1 COL17A1 CRISP3 CTSG DEFA1 DEFA1B DEFA3 DEFA4 ELANE ERG HTRA3 INHBA LCN2 LTF MMP8 MPO OLFM4 OLR1 PCOLCE2 PRRT4 PRTN3 RETN RNASE2 RNASE3 SERPINB10 SLC2A5 TARM1 TCN1

Column: 13073_2020_806_MOESM3_ESM.xlsx-Table_S10-Unnamed_1
Caption: data from 2127 non-diabetic northern European IMI-DIRECT participants at high risk of developing T2D [**3**]  Additional file 3. Supplementary Tables. This file contains Tables. S1 – S14
Genes (30): ABCA13 AZU1 BPI CAMP CEACAM6 CEACAM8 CHIT1 COL17A1 CRISP3 CTSG DEFA3 DEFA4 ELANE ERG HTRA3 INHBA LCN2 LTF MMP8 MPO OLFM4 OLR1 PCOLCE2 PRRT4 PRTN3 RETN RNASE3 SERPINB10 TARM1 TCN1

Column: 13073_2020_806_MOESM3_ESM.xlsx-Table_S13-Unnamed_3
Caption: data from 2127 non-diabetic northern European IMI-DIRECT participants at high risk of developing T2D [**3**]  Additional file 3. Supplementary Tables. This file contains Tables. S1 – S14
Genes (164): ABCC8 ACP3 ADAMTS1 ADAMTS9 ADD1 AMER3 ANGPTL4 ANK1 ANKMY1 APEH ARFGEF3 ASB9 ATP13A1 BAIAP3 BCAS1 C8orf48 CABP7 CADPS CAPN13 CARF CCDC116 CCL16 CCR1 CCR2 CCR5 CCR8 CD14 CD40LG CDC123 CDKN2A CELSR3 CEP120 CEP192 CNGA3 COG6 CPE CST3 CUZD1 CXCL6 DDB2 DOC2A DUOXA2 EFCAB3 EFCAB5 EFHC1 EFS EIF2AK3 ERAP2 ERO1B F13B FAM111B FAM135B FEN1 FGA FLT1 FST FYTTD1 GHRL GHSR GOLGA7B GPR148 HAS1 HEPH HHEX HNF1A HS6ST3 IDO2 IGFALS IGFBP1 IGFBP2 IGFBP3 IGFBP4 IL33 IL6 JPH2 KCNB2 KCNH6 KCNK16 KCNK3 KCNMB2 KDR KIAA0586 KIRREL2 KLHL22 KLHL42 KLK4 L3MBTL3 LARP6 LIN7A LNPEP LRWD1 MAGEL2 MMP3 MRPL32 MUC13 MYH7B MYO3A NECAB2 NID2 NLRP3 NOL9 NOMO3 NOTCH2 NOXRED1 NPPB NR1H3 NRP2 OAS3 ODAD1 ODAD3 OR7C1 PDCD6IP PGF PHC3 PLA2G7 PMS1 PNLIP PNLIPRP1 POLDIP3 POLE PPIP5K1 PPP1R10 PPP4R2 PVALB REG1B RNF213 SEC24C SERPINB10 SETD5 SFRP4 SHC2 SIX3 SLC30A8 SLC35C1 SLC35F3 SLC37A1 SLC39A13 SLU7 SORD SPRED3 SRMS SSTR3 STX1A STXBP5 SUPV3L1 SYNE4 TFF3 THADA TMEM100 TMEM132D TMEM205 TMEM266 TNFRSF8 TNNT1 TSKS TSPAN8 UNC13A VCAM1 VEGFA XIAP ZBTB25 ZMAT1 ZMAT3 ZSWIM5

Column: 13073_2020_806_MOESM3_ESM.xlsx-Table_S13-Unnamed_4
Caption: data from 2127 non-diabetic northern European IMI-DIRECT participants at high risk of developing T2D [**3**]  Additional file 3. Supplementary Tables. This file contains Tables. S1 – S14
Genes (176): ABCC8 ACP3 ADAMTS1 ADAMTS9 ADD1 AMER3 ANGPTL4 ANK1 ANKMY1 APEH ARFGEF3 ARL15 ASB9 ATP13A1 BAIAP3 BCAS1 C8orf48 CABP7 CADPS CAPN13 CARF CCDC116 CCR1 CCR2 CCR5 CCR8 CD14 CD40LG CDC123 CDKN2A CELSR3 CEP120 CEP192 CNGA3 COG6 CPE CST3 CTNNAL1 CUZD1 CXCL6 DDB2 DNAJC17 DOC2A DUOXA2 EFCAB3 EFCAB5 EFHC1 EFS EIF2AK3 ERAP2 ERO1B F13B FAM111B FAM135B FEN1 FGA FLT1 FST FTL FYTTD1 GCKR GHRL GHSR GNAO1 GOLGA7B GPR148 HAS1 HEPH HHEX HNF1A HS6ST3 IDO2 IGF1 IGFALS IGFBP1 IGFBP2 IGFBP3 IGFBP4 IL33 IL6 IRS1 JPH2 KCNB2 KCNH6 KCNK16 KCNK3 KCNMB2 KDR KIAA0586 KIRREL2 KLHL22 KLHL42 KLK4 L3MBTL3 LARP6 LIN7A LNPEP LRWD1 MAGEL2 MAP3K1 MMP3 MRPL32 MUC13 MYH7B MYO3A NAMPT NECAB2 NID2 NKX6-1 NLRP3 NOL9 NOMO3 NOTCH2 NOXRED1 NPPB NR1H3 NRP2 OAS3 ODAD1 ODAD3 OR7C1 PDCD6IP PGF PHC3 PLA2G7 PMS1 PNLIP PNLIPRP1 POLDIP3 POLE PPIP5K1 PPP1R10 PPP4R2 PVALB REG1B RNF213 SEC24C SELE SERPINB10 SETD5 SFRP4 SHC2 SIX3 SLC30A8 SLC35C1 SLC35F3 SLC37A1 SLC39A13 SLU7 SORD SPRED3 SRMS STX1A STXBP5 SUPV3L1 SYNE4 TET2 TFF3 THADA TINAG TMEM100 TMEM132D TMEM205 TMEM266 TNFRSF8 TNNT1 TSKS TSPAN8 UNC13A VCAM1 VEGFA XIAP ZBTB25 ZMAT1 ZMAT3 ZSWIM5
